Paper: PMC9119437
Gene lists read by software from the paper's tables and supplementary files (Rummagene). Names were converted to human gene symbols, whatever the organism studied; row order is not kept.

Column: pone.0268597.s001.xlsx-S1_Table-Unnamed_2
Caption: or using R environment for statistical computing and graphics (http://www.r-project.org/) and detailed summary in **S1**  LC-MS/MS proteomics in brain.(XLSX)  Click here for additional data file
Genes (2453): A1BG A2M AAK1 AARS1 AARS2 AARSD1 ABAT ABCA2 ABCB7 ABCD3 ABCE1 ABCF1 ABHD10 ABHD16A ABHD17B ABI1 ABI2 ABLIM1 ABLIM2 ABR ABRAXAS2 ACAA1 ACAA2 ACACA ACAD8 ACAD9 ACADM ACADSB ACADVL ACAN ACAT1 ACAT2 ACBD3 ACBD5 ACLY ACO1 ACO2 ACOT1 ACOT13 ACOT7 ACOT9 ACP1 ACSBG1 ACSF2 ACSF3 ACSL3 ACSL6 ACSM1 ACSS1 ACSS3 ACTB ACTG1 ACTG2 ACTN1 ACTN2 ACTN4 ACTR10 ACTR1A ACTR1B ACTR2 ACTR3 ACTR3B ACY1 ACYP1 ACYP2 ADAM10 ADAM22 ADAM23 ADAP1 ADAR ADCY1 ADCY5 ADD1 ADD2 ADD3 ADGRL1 ADGRL3 ADH5 ADK ADO ADRA2A ADRM1 AFDN AFG3L2 AGAP1 AGAP2 AGAP3 AGFG1 AGK AGL AGO3 AGPAT4 AGPAT5 AGRN AHCY AHCYL1 AHCYL2 AHNAK AHNAK2 AHSG AIF1L AIFM1 AIMP1 AJM1 AK1 AK3 AK4 AK5 AKAP12 AKAP5 AKR1A1 AKR1B1 AKR1C1 AKR1D1 AKR7A2 AKT3 ALAD ALCAM ALDH1A1 ALDH1L1 ALDH2 ALDH4A1 ALDH5A1 ALDH6A1 ALDH7A1 ALDH9A1 ALDOA ALDOC ALS2 ALYREF AMBP AMER2 AMPD2 AMPH ANK1 ANK2 ANK3 ANKFY1 ANKS1A ANKS1B ANLN ANO10 ANP32A ANXA1 ANXA11 ANXA2 ANXA4 ANXA5 ANXA6 ANXA7 AP1B1 AP1G1 AP1M1 AP2A1 AP2A2 AP2B1 AP2M1 AP2S1 AP3B2 AP3D1 AP3M2 AP3S2 APBA1 APBB1 APCDD1L APEH APEX1 APLNR APLP1 APMAP APOA1 APOA4 APOB APOD APOE APOH APOL2 APOO APP APPL1 APPL2 APRT AQP1 AQP4 ARCN1 ARF1 ARF4 ARF5 ARF6 ARFGAP1 ARFGAP2 ARFGEF3 ARHGAP1 ARHGAP12 ARHGAP21 ARHGAP32 ARHGAP39 ARHGDIA ARHGDIB ARHGEF11 ARHGEF2 ARHGEF7 ARL2 ARL3 ARL6IP1 ARL6IP5 ARL8A ARL8B ARMC1 ARMC6 ARMCX3 ARPC1A ARPC2 ARPC3 ARPC4 ARPC5 ARPC5L ARPP19 ARRB1 ASAH1 ASAP1 ASH1L ASL ASMTL ASPHD2 ASPNAT ASRGL1 ASS1 ATAD1 ATAD3B ATAT1 ATCAY ATG3 ATIC ATL1 ATL2 ATL3 ATOX1 ATP1A1 ATP1A2 ATP1A3 ATP1B1 ATP1B2 ATP2A2 ATP2B1 ATP2B2 ATP2B3 ATP2B4 ATP2C1 ATP5F1A ATP5F1B ATP5F1C ATP5F1D ATP5IF1 ATP5ME ATP5MF ATP5MG ATP5MJ ATP5MK ATP5PB ATP5PD ATP5PO ATP6AP1 ATP6AP2 ATP6V0A1 ATP6V0C ATP6V0D1 ATP6V1A ATP6V1B2 ATP6V1C1 ATP6V1D ATP6V1E1 ATP6V1F ATP6V1G1 ATP6V1G2 ATP6V1H ATP8A1 ATP9A ATPAF1 ATXN10 ATXN2 ATXN2L AUH AVL9 BABAM1 BABAM2 BAG3 BAG6 BAIAP2 BASP1 BBOX1 BCAN BCAP29 BCAS1 BCAS3 BCKDHB BCKDK BCS1L BDH2 BGN BIN1 BLVRA BLVRB BMP2K BNIP1 BOLA2 BPGM BPHL BPNT1 BRAF BRD2 BRINP1 BRPF1 BRSK1 BRSK2 BSG BSN BTBD8 C11orf68 C1QA C1QB C1QC C1orf198 C2CD2L C3 C4B C6orf136 CA1 CA2 CA4 CACNA1B CACNA2D1 CACNA2D2 CACNB4 CACNG6 CACNG8 CACYBP CADM1 CADM2 CADM3 CADM4 CADPS CADPS2 CALB1 CALB2 CALD1 CALM3 CALR CALU CAMK1 CAMK2A CAMK2B CAMK2D CAMK2G CAMK4 CAMKK1 CAMKK2 CAMKV CAMLG CAMSAP3 CAND1 CANX CAP1 CAP2 CAPG CAPN1 CAPN2 CAPN5 CAPNS1 CAPS CAPZA1 CAPZA2 CAPZB CARHSP1 CARMIL2 CARNS1 CARS1 CASK CASKIN1 CAT CAVIN1 CAVIN3 CBARP CBR1 CBR3 CBR4 CBX3 CC2D1A CCAR2 CCDC124 CCDC177 CCDC6 CCDC88A CCDC91 CCDC93 CCK CCNY CCSAP CCT2 CCT3 CCT4 CCT5 CCT6A CCT7 CCT8 CD151 CD163 CD200 CD38 CD44 CD47 CD59 CD5L CD9 CD99 CDC37 CDC42 CDC42BPA CDC42BPB CDC42EP4 CDC50A CDH13 CDH2 CDIP1 CDIPT CDK5 CDK5RAP3 CDO1 CDS2 CEBPB CELF1 CELF2 CEND1 CEP170 CEP170B CEP41 CERS1 CFH CFL1 CFL2 CHCHD2 CHCHD3 CHDH CHL1 CHMP1A CHMP1B CHMP2A CHMP2B CHMP4A CHMP4B CHMP5 CHMP6 CHN1 CHP1 CHTOP CIBAR2 CISD1 CISD2 CIT CKAP4 CKAP5 CKB CKMT1A CLASP2 CLCN6 CLDN11 CLEC16A CLIC1 CLIC4 CLIP1 CLIP2 CLIP3 CLN5 CLPTM1 CLSTN1 CLTA CLTB CLTC CLU CLVS1 CMBL CMC1 CMPK1 CNBP CNDP2 CNKSR2 CNN3 CNOT1 CNP CNR1 CNRIP1 CNTFR CNTN1 CNTN2 CNTNAP1 CNTNAP2 COA3 COA6 COL12A1 COL14A1 COL18A1 COL1A1 COL1A2 COL4A1 COL4A2 COL6A1 COL6A2 COL6A3 COMMD1 COMMD9 COPA COPB2 COPE COPG1 COPG2 COPS2 COPS3 COPS4 COPS5 COPS6 COPS7A COPS8 COQ6 CORO1A CORO1B CORO1C CORO2B COTL1 COX4I1 COX5A COX5B COX6B1 COX6C COX7A2 COX7A2L COX7B COX7C COXFA4 CP CPE CPEB2 CPM CPNE3 CPNE6 CPNE9 CPPED1 CPT1A CPT1C CPT2 CRABP1 CRACDL CRAT CRIP2 CRK CRKL CRMP1 CROCC CRTAC1 CRTC1 CRYAB CRYL1 CRYM CRYZ CRYZL1 CS CSDE1 CSE1L CSNK1G2 CSNK2A3 CSNK2B CSRP1 CST3 CSTB CTBP1 CTNNA2 CTNNB1 CTNND1 CTNND2 CTPS1 CTSB CTSD CTSZ CTTN CUL1 CUL2 CUL3 CUL4A CUL4B CUL5 CWC15 CYB5R1 CYB5R3 CYBA CYBRD1 CYC1 CYCS CYFIP1 CYFIP2 CYLD CYP11B2 CYRIB CYSTM1 CZIB DACT3 DAD1 DAG1 DARS1 DAZAP1 DBI DBN1 DBNL DBT DCAKD DCLK1 DCLK2 DCTN1 DCTN2 DCTN3 DCTN4 DCTN5 DCUN1D1 DCXR DDAH1 DDAH2 DDB1 DDHD2 DDOST DDR1 DDRGK1 DDT DDX1 DDX17 DDX19A DDX39B DDX3X DDX5 DDX6 DECR1 DEFA3 DENR DGKB DGKI DGKZ DGLUCY DHRS7 DHX9 DIABLO DIP2B DIP2C DIRAS1 DIRAS2 DKK3 DLAT DLD DLG1 DLG2 DLG3 DLG4 DLGAP1 DLGAP2 DLGAP3 DLST DMD DMTN DMWD DMXL1 DMXL2 DNA2 DNAAF1 DNAJA1 DNAJA2 DNAJB1 DNAJB2 DNAJB4 DNAJC11 DNAJC13 DNAJC16 DNAJC5 DNAJC6 DNAJC7 DNM1 DNM1L DNM2 DNM3 DNPEP DNPH1 DOC2A DPP10 DPP3 DPP6 DPP7 DPP9 DPYSL2 DPYSL3 DPYSL4 DPYSL5 DST DSTN DTD1 DTNA DTX3 DTYMK DUSP3 DUT DYNC1H1 DYNC1I1 DYNC1I2 DYNC1LI1 DYNC1LI2 DYNLL1 DYNLL2 DYNLRB1 DYNLT3 ECH1 ECHDC1 ECHS1 ECI2 EDC4 EEA1 EEF1A2 EEF1B2 EEF1D EEF1G EEF2 EFEMP1 EFHD2 EGLN1 EHD1 EHD3 EIF1AX EIF2AK2 EIF2B5 EIF2S1 EIF2S2 EIF2S3 EIF3A EIF3B EIF3C EIF3D EIF3I EIF3J EIF3K EIF3L EIF3M EIF4A1 EIF4A2 EIF4A3 EIF4B EIF4E EIF4G1 EIF4G2 EIF4G3 EIF4H EIF6 EIPR1 ELAVL1 ELAVL4 ELMO1 ELOB EMC1 EMD ENAH ENDOD1 ENO1 ENO2 ENO3 ENOPH1 ENPP6 ENSA EPB41L1 EPB41L2 EPB41L3 EPDR1 EPHA4 EPHB2 EPHX1 EPHX2 EPM2AIP1 EPN1 EPRS1 EPS15L1 ERC2 ERI3 ERLIN2 ERMN ERP29 ERP44 ESD ESYT1 ESYT2 ETFA ETFB ETFDH ETHE1 EXOC1 EXOC3 EXOC4 EXOC6 EXOC6B EXOC8 EZR F8A1 FAAH2 FABP12 FABP3 FABP5 FABP7 FADS6 FAF2 FAH FAHD1 FAHD2A FAM114A2 FAM120A FAM169A FAM171A1 FAM171B FAM81A FARP1 FARSA FARSB FASN FASTKD4 FBLN2 FBN1 FBXO2 FBXO41 FBXO7 FDPS FDXR FECH FERMT2 FGA FGB FGF1 FGF3 FGG FH FHL1 FIS1 FKBP1A FKBP3 FKBP4 FKBP8 FLNA FLNB FLNC FLOT1 FLOT2 FMNL2 FMOD FMR1 FN1 FN3K FN3KRP FRRS1L FSCN1 FSD1 FSD1L FTH1 FTL FUBP1 FXYD1 FYN G3BP2 G6PD GAA GABARAPL2 GABBR1 GABBR2 GABRA1 GABRB2 GABRG2 GAD2 GALK1 GANAB GAP43 GAPDH GAPVD1 GARS1 GART GAS7 GATD3 GATM GBP1 GC GCA GCLC GDA GDAP1 GDAP1L1 GDE1 GDI1 GDI2 GET3 GFAP GFM1 GFOD2 GGCT GGT5 GGT7 GHDC GIT1 GJA1 GK3 GLDC GLG1 GLIPR2 GLO1 GLOD4 GLS GLTP GLUD1 GLUL GMDS GMFB GMPPB GMPR GMPR2 GMPS GNA13 GNAI1 GNAI2 GNAI3 GNAO1 GNAQ GNAS GNAZ GNB1 GNB2 GNB4 GNB5 GNG3 GNL1 GNPDA1 GOLGA7 GOLIM4 GOLT1B GOT1 GOT2 GPC1 GPD1 GPD2 GPHN GPI GPM6A GPM6B GPNMB GPR108 GPR37L1 GPRC5B GPRIN1 GPS1 GPX1 GPX4 GRAMD4 GRB2 GRHPR GRIA2 GRIA3 GRIA4 GRIN1 GRIN2B GRIPAP1 GRM2 GRM3 GRPEL1 GRSF1 GSK3A GSK3B GSR GSS GSTM2 GSTM3 GSTM5 GSTO1 GSTP1 GSTT1 GSTZ1 GTF2I GUCY1A2 GUK1 GYG1 GYS1 H1-0 H1-10 H1-2 H2AC21 H2AC6 H2AZ2 H2BC14 H2BC21 H3C15 H4C1 HABP4 HACD3 HACE1 HACL2 HADH HADHA HADHB HAGH HAPLN1 HAPLN2 HARS1 HBB HBD HBG2 HCLS1 HDAC4 HDGF HDHD2 HDLBP HEBP1 HEPACAM HGS HHATL HIBCH HINT1 HINT3 HIP1R HK1 HLA-B HLA-DPB1 HM13 HMGB1 HMGB3 HMGCL HMOX2 HNMT HNRNPA0 HNRNPA1 HNRNPA2B1 HNRNPA3 HNRNPC HNRNPD HNRNPDL HNRNPF HNRNPH1 HNRNPH3 HNRNPK HNRNPL HNRNPM HNRNPR HNRNPU HNRNPUL2 HOMER1 HP HP1BP3 HPCA HPCAL1 HPCAL4 HPRT1 HPX HRAS HRG HSD17B10 HSD17B12 HSD17B4 HSD17B8 HSDL2 HSP90AA1 HSP90AB1 HSP90B1 HSPA12A HSPA1A HSPA2 HSPA4 HSPA4L HSPA5 HSPA6 HSPA8 HSPA9 HSPB1 HSPB6 HSPB8 HSPD1 HSPE1 HSPG2 HSPH1 HUWE1 HYOU1 IARS1 IARS2 IBA57 ICAM1 ICAM5 IDE IDH1 IDH2 IDH3A IDH3B IDH3G IGBP1 IGSF1 IGSF21 IGSF8 ILF2 ILF3 ILK ILKAP IMMT IMPA1 IMPDH2 INA INF2 INPP1 INPP4A IP6K1 IPO5 IPO7 IPO9 IQGAP1 IQSEC1 IQSEC2 IRGQ IRS2 ISG15 ISLR2 IST1 ISYNA1 ITCH ITGAV ITGB1 ITIH4 ITM2C ITPKA ITPR1 IVD JAM2 JAM3 JPH1 JPT1 JUP KALRN KANK2 KARS1 KBTBD11 KCNA2 KCNC1 KCNMA1 KCTD12 KCTD16 KHDRBS1 KHDRBS3 KHSRP KIAA0513 KIAA1217 KIAA1549L KIF1A KIF21A KIF2A KIF3A KIF3B KIF5A KIF5B KIF5C KIFAP3 KIFBP KLC2 KPNA1 KPNB1 KRAS KYAT3 L1CAM LAMA2 LAMB1 LAMB2 LAMC1 LAMP1 LAMTOR4 LANCL1 LANCL2 LAP3 LARP1 LARS1 LASP1 LCP1 LDHA LDHB LETM1 LGALS1 LGALS3 LGALSL LGI1 LGI3 LHPP LIMCH1 LIN7A LIN7C LINGO1 LINGO2 LLGL1 LMAN1 LMAN2L LMBRD2 LMNA LMNB1 LMNB2 LMTK3 LNPK LONP1 LONRF2 LPCAT1 LRP1 LRP1B LRP8 LRPPRC LRRC10B LRRC47 LRRC57 LRRC59 LRRK2 LRSAM1 LSAMP LSM14A LSM2 LTA4H LTF LY6H LYNX1 LYPLA1 LYPLAL1 LYRM4 LYRM9 LYSMD1 LZTFL1 M6PR MACF1 MACROD1 MACROH2A1 MACROH2A2 MADD MAG MAGI2 MAOA MAOB MAP1A MAP1B MAP1LC3B MAP1S MAP2 MAP2K1 MAP2K2 MAP2K4 MAP3K9 MAP4 MAP4K4 MAP6 MAP6D1 MAPK1 MAPK10 MAPK15 MAPK3 MAPK8IP3 MAPRE1 MAPRE2 MAPRE3 MAPT MARCHF1 MARCKS MARK2 MAST1 MAT2A MAT2B MATR3 MBLAC2 MBOAT7 MBP MCAM MCCC1 MCCC2 MCTS1 MCU MDH1 MDH2 ME1 ME2 ME3 MECP2 MECR MEMO1 METAP2 METTL26 MFAP2 MFN1 MFN2 MGST1 MICOS10 MIF MINDY1 MINK1 MLC1 MLEC MLF2 MMAB MMS19 MOBP MOG MPC1 MPC2 MPI MPP2 MPRIP MPST MRAS MROH8 MRPL43 MRTFB MSN MT-CO2 MT3 MTAP MTARC1 MTCH1 MTCH2 MTCL3 MTDH MTHFD1 MTOR MTSS2 MTURN MTX1 MTX2 MVD MVP MYADM MYDGF MYH10 MYH11 MYH14 MYH9 MYL12A MYL6 MYL9 MYLK MYO18A MYO1A MYO1C MYO1D MYO5A MYO6 MYPN NAA10 NADK2 NAE1 NAGK NAMPT NANS NAP1L4 NAPA NAPB NAPG NARS1 NAXD NAXE NBEA NCALD NCAM1 NCAM2 NCAN NCBP2AS2 NCDN NCEH1 NCK2 NCKAP1 NCKIPSD NCLN NCS1 NDRG1 NDRG2 NDRG4 NDUFA10 NDUFA11 NDUFA12 NDUFA13 NDUFA2 NDUFA5 NDUFA6 NDUFA7 NDUFA8 NDUFA9 NDUFB1 NDUFB10 NDUFB11 NDUFB3 NDUFB4 NDUFB5 NDUFB6 NDUFB7 NDUFB8 NDUFB9 NDUFC2 NDUFS1 NDUFS2 NDUFS3 NDUFS4 NDUFS5 NDUFS6 NDUFS7 NDUFS8 NDUFV1 NDUFV2 NEBL NECAB1 NECAB2 NECAP1 NECTIN1 NEDD4L NEFH NEFL NEFM NEGR1 NEK7 NEO1 NES NF1 NFASC NFS1 NHERF1 NHERF2 NID1 NID2 NIF3L1 NIPSNAP1 NIPSNAP2 NIPSNAP3A NIT1 NIT2 NME1 NME2 NME3 NMT1 NNT NOMO3 NONO NOVA2 NPC2 NPEPPS NPLOC4 NPM1 NPTN NPTX1 NPTXR NQO1 NRBP2 NRCAM NRGN NRN1 NRXN1 NRXN2 NRXN3 NSF NSFL1C NT5C NT5DC3 NTM NTRK2 NTRK3 NUBP2 NUCLEOLIN NUDC NUDCD3 NUDT3 NUDT4B NUMA1 NUMB NUMBL NUP155 NUTF2 OAT OCIAD1 OCIAD2 OCRL OGA OGDH OGDHL OGN OGT OLA1 OLFM1 OMG OPA1 OPALIN OPCML OPLAH OPTN ORMDL1 OSBP OSTF1 OTUB1 OTUD7A OXCT1 OXR1 P2RX7 P4HB PA2G4 PABPC1 PACS1 PACSIN1 PACSIN2 PADI2 PAFAH1B1 PAFAH1B2 PAFAH1B3 PAICS PAK1 PAK2 PALM PANK1 PANK4 PARK7 PARP1 PBXIP1 PC PCBD1 PCBP1 PCBP2 PCCA PCCB PCDH1 PCDH7 PCDH9 PCLO PCMT1 PCSK1N PCYOX1 PCYOX1L PCYT2 PDCD6 PDCD6IP PDE12 PDE1A PDE1C PDE2A PDE6D PDHA1 PDHB PDHX PDIA3 PDIA4 PDIA6 PDK2 PDK3 PDLIM5 PDLIM7 PDP1 PDPK1 PDXK PDXP PEA15 PEBP1 PEF1 PEPD PFDN2 PFKL PFKM PFKP PFN2 PGAM1 PGAM5 PGBD5 PGD PGK1 PGLS PGM1 PGM2 PGM2L1 PGM3 PGRMC1 PGRMC2 PHACTR1 PHACTR2 PHB1 PHB2 PHF24 PHGDH PHKA1 PHPT1 PHYHD1 PHYHIP PHYHIPL PI4KA PICALM PIGS PIN1 PIP4K2A PIP4K2B PIP4K2C PIP5K1C PITHD1 PITPNA PITPNM1 PITRM1 PKM PKP4 PLAA PLCB1 PLCB3 PLCD1 PLCD3 PLCXD3 PLD3 PLEC PLEKHA1 PLEKHA5 PLEKHB1 PLG PLIN3 PLLP PLP1 PLP2 PLPP3 PLPPR4 PLS3 PLXNA1 PLXNA4 PLXNB1 PLXNB2 PLXND1 PML PMM1 PMP2 PMPCA PMPCB PNMA2 PNP PNPLA6 PNPO POMGNT2 PON2 POR POTEE PPA1 PPAT PPFIA1 PPFIA2 PPFIA3 PPIA PPIB PPIF PPIH PPIL1 PPM1A PPM1B PPM1E PPM1F PPM1H PPME1 PPOX PPP1CA PPP1CB PPP1CC PPP1R12A PPP1R14C PPP1R1B PPP1R2B PPP1R7 PPP1R9A PPP1R9B PPP2CB PPP2R1A PPP2R2A PPP2R2D PPP2R5D PPP2R5E PPP3CA PPP3CB PPP3R1 PPP5C PPP6R2 PPT1 PRAF2 PRDX1 PRDX2 PRDX3 PRDX5 PRDX6 PREB PRELP PREP PREPL PRKAA1 PRKAA2 PRKACB PRKAR1A PRKAR2A PRKAR2B PRKCA PRKCB PRKCE PRKCG PRKCSH PRKDC PRKRA PRMT1 PRMT5 PRNP PRODH PRPF19 PRPF8 PRPH PRPS2 PRPSAP2 PRR36 PRRT2 PRRT3 PRXL2A PRXL2B PSAP PSAT1 PSD3 PSIP1 PSMA1 PSMA2 PSMA3 PSMA4 PSMA5 PSMA6 PSMA7 PSMB1 PSMB2 PSMB3 PSMB4 PSMB5 PSMB6 PSMB7 PSMC1 PSMC2 PSMC3 PSMC4 PSMC5 PSMC6 PSMD1 PSMD11 PSMD14 PSMD2 PSMD3 PSMD4 PSMD5 PSMD6 PSMD8 PSMD9 PSMF1 PSPC1 PTBP1 PTDSS2 PTGDS PTGES2 PTGES3 PTGR1 PTK2B PTMA PTP4A2 PTPA PTPN11 PTPN23 PTPN9 PTPRD PTPRS PTPRZ1 PUF60 PURA PURB PVR PYCR3 PYGB PYGM QARS1 QDPR QKI RAB10 RAB11B RAB11FIP5 RAB12 RAB14 RAB18 RAB1A RAB1B RAB21 RAB27B RAB2A RAB2B RAB33B RAB35 RAB3A RAB3C RAB3D RAB3GAP1 RAB3GAP2 RAB4B RAB5B RAB5C RAB6A RAB6B RAB7A RAB8B RABEP1 RABGAP1 RABGGTA RABL6 RAC1 RACK1 RAD23A RAD23B RALA RALB RALY RAN RANGAP1 RAP1B RAP1GAP RAP1GAP2 RAP1GDS1 RAP2A RAP2B RAPGEF2 RAPGEF4 RARS1 RASA1 RASAL1 RASGRF2 RBM14 RBM8A RBMXL1 RCN1 RDH11 RDH13 RDH14 RDX REEP1 REEP5 RELCH REPS2 RER1 RETREG2 RFTN1 RGS20 RGS7 RHEB RHOA RHOB RHOG RHOT1 RHOT2 RIDA RILPL2 RIMBP2 RIMS1 RLBP1 RMDN3 RNF7 RNH1 RNPEP RO60 ROCK2 RP2 RPH3A RPL10 RPL10A RPL12 RPL13 RPL13A RPL14 RPL15 RPL17 RPL18 RPL18A RPL19 RPL21 RPL22 RPL23 RPL23A RPL24 RPL26L1 RPL27 RPL27A RPL28 RPL3 RPL30 RPL31 RPL32 RPL34 RPL35A RPL36 RPL4 RPL5 RPL6 RPL7 RPL7A RPL8 RPL9 RPLP0 RPN1 RPN2 RPS10 RPS11 RPS12 RPS13 RPS14 RPS15A RPS16 RPS17 RPS18 RPS19 RPS2 RPS20 RPS21 RPS23 RPS24 RPS25 RPS27A RPS27L RPS28 RPS29 RPS3 RPS3A RPS4X RPS5 RPS6 RPS6KA2 RPS7 RPS8 RPS9 RPSA RRAS2 RRBP1 RSL1D1 RSU1 RTCA RTCB RTN1 RTN3 RTN4 RTN4RL2 RTTN RUFY3 RUSF1 RUVBL1 RUVBL2 RYR2 S100A13 SACM1L SAFB SAMHD1 SAMM50 SAR1A SAR1B SARM1 SARS1 SARS2 SBDS SBF1 SBF2 SCAI SCAMP1 SCAMP3 SCAMP4 SCAMP5 SCARB2 SCCPDH SCD5 SCG2 SCGN SCN2A SCN2B SCO1 SCP2 SCRG1 SCRN1 SCRN2 SDHA SDHB SDR39U1 SDSL SEC13 SEC14L2 SEC22B SEC23A SEC24C SEC31A SELENBP1 SEMA4D SEPHS1 SEPTIN10 SEPTIN11 SEPTIN2 SEPTIN3 SEPTIN4 SEPTIN5 SEPTIN7 SEPTIN8 SEPTIN9 SERBP1 SERPINA1 SERPINA3 SERPINB1 SERPINB6 SERPINE2 SERPINF2 SERPINH1 SESTD1 SEZ6L2 SF1 SF3A2 SF3B1 SF3B2 SFN SFPQ SFXN1 SFXN3 SFXN5 SGIP1 SGSM1 SH2D5 SH3GL1 SH3GL2 SH3GL3 SH3GLB1 SH3GLB2 SH3PXD2B SHANK1 SHANK2 SHANK3 SHISA4 SHISA7 SHMT2 SHTN1 SIK3 SIPA1L1 SIRPA SIRT2 SKIC8 SKP1 SLC12A2 SLC12A5 SLC15A2 SLC16A1 SLC17A7 SLC1A2 SLC1A3 SLC1A4 SLC24A2 SLC24A4 SLC25A1 SLC25A11 SLC25A12 SLC25A20 SLC25A22 SLC25A23 SLC25A25 SLC25A27 SLC25A3 SLC25A31 SLC25A36 SLC25A4 SLC25A46 SLC25A5 SLC25A6 SLC2A1 SLC2A13 SLC2A3 SLC30A3 SLC32A1 SLC35F6 SLC39A7 SLC3A2 SLC41A3 SLC44A1 SLC44A2 SLC4A1 SLC4A10 SLC4A4 SLC6A1 SLC6A11 SLC6A17 SLC7A10 SLC7A5 SLC8A1 SLC8A2 SLIRP SLK SMAP1 SMAP2 SMIM13 SMPD3 SMS SNAP23 SNAP25 SNAP29 SNAP91 SNCA SNCB SNCG SND1 SNPH SNRPA SNRPD1 SNRPD2 SNRPE SNRPF SNTA1 SNTB1 SNTB2 SNU13 SNX1 SNX12 SNX2 SNX27 SNX3 SNX30 SNX4 SNX5 SNX6 SOD1 SOD2 SORBS1 SORBS2 SORD SPAG9 SPARC SPARCL1 SPART SPCS3 SPHK2 SPIRE1 SPR SPTA1 SPTAN1 SPTB SPTBN1 SPTBN2 SPTBN4 SQOR SRC SRCIN1 SRGAP3 SRI SRP72 SRP9 SRPK2 SRRT SRSF1 SRSF10 SRSF2 SRSF3 SRSF7 SSBP1 SSR4 ST13 STAT1 STAT3 STIP1 STK32C STK38L STK39 STMN1 STMN2 STMN3 STOM STOML2 STRAP STRN STUB1 STUM STX12 STX1A STX1B STX4 STX7 STXBP1 STXBP3 STXBP5 STXBP5L STXBP6 SUB1 SUCLA2 SUCLG1 SUCLG2 SUGT1 SULT4A1 SURF4 SV2A SV2B SVIP SYN1 SYN2 SYN3 SYNGAP1 SYNGR1 SYNGR2 SYNGR3 SYNJ1 SYNJ2BP SYNM SYNPO SYNPR SYP SYT1 SYT17 SYT3 SYT5 SYT7 TAF15 TAGLN TAGLN2 TAGLN3 TALDO1 TANC2 TAOK1 TAPBP TARDBP TARS1 TATDN1 TBC1D10B TBC1D17 TBC1D24 TBC1D9B TBCA TBCB TBCC TBCD TBR1 TCEAL5 TCF25 TCP1 TECPR2 TECR TENM3 TESC TF TFAM TFG TFRC THAP4 THBS1 THEM6 THNSL1 THOP1 THRAP3 THY1 TIAL1 TIGAR TIMM44 TIMM50 TINAGL1 TIPRL TJP1 TJP2 TKFC TKT TLN1 TLN2 TM7SF2 TMED2 TMED5 TMED9 TMEM123 TMEM126A TMEM132A TMEM14C TMEM163 TMEM178B TMEM205 TMEM33 TMEM47 TMEM50A TMEM65 TMOD2 TMOD3 TMPO TMT1A TMT1B TMX1 TMX3 TNC TNPO2 TNPO3 TNR TNS2 TOLLIP TOM1 TOM1L2 TOMM20 TOMM70 TPD52 TPD52L2 TPI1 TPM1 TPM3 TPM4 TPP1 TPP2 TPPP TPPP3 TPRG1L TPT1 TRAP1 TRAPPC1 TRAPPC3 TRAPPC4 TRAPPC9 TRIM2 TRIM28 TRIM3 TRIM47 TRIM9 TRIO TRMT112 TRPV2 TSC22D4 TSFM TSN TSNAX TSPAN7 TSPO TST TSTD1 TTC1 TTC7B TTC9 TTC9B TTPAL TTR TTYH1 TTYH3 TUBA4A TUBA8 TUBAL3 TUBB TUBB2A TUBB2B TUBB3 TUBB4A TUBB4B TUFM TUSC3 TWF2 TXLNA TXN TXNDC17 TXNDC5 TXNL1 TXNRD1 UBA1 UBA3 UBAP2L UBE2D2 UBE2F UBE2K UBE2L3 UBE2M UBE2N UBE2O UBE2V1 UBE2V2 UBE2Z UBE3A UBL4A UBR4 UBXN6 UCHL1 UCHL3 UCHL5 UFD1 UFM1 UGGT1 UGP2 UQCRB UQCRC1 UQCRC2 UQCRFS1 UQCRH UQCRQ UROD USO1 USP14 USP5 USP9X UTRN UTS2 VAC14 VAMP2 VAPA VARS1 VAT1 VAT1L VBP1 VCAN VCL VCP VDAC1 VDAC2 VDAC3 VGF VIM VPS11 VPS13C VPS18 VPS26A VPS26B VPS26C VPS29 VPS35 VPS4A VPS51 VPS52 VSNL1 VTA1 VTI1B VTN VWA5A VWA7 WARS1 WASF1 WASF2 WASF3 WASHC2C WASHC5 WASL WBP2 WDFY1 WDFY3 WDR1 WDR13 WDR37 WDR47 WDR7 WFS1 WNK1 WNK2 XKR4 XPNPEP1 XPO1 XPO7 XPOT XRCC5 XRCC6 YARS1 YIPF5 YKT6 YWHAB YWHAE YWHAG YWHAH YWHAQ YWHAZ ZC2HC1A ZC3HAV1 ZNF207 ZNF428 ZNF706 ZYX

Column: pone.0268597.s006.xlsx-S6_Table-Unnamed_2
Caption: using the R environment for statistical computing and graphics (http://www.r-project.org/) and detailed summary in **S6**  LC-MS/MS proteomics in plasma.(XLSX)  Click here for additional data file
Genes (658): A1BG A2M AARS1 ABI3BP ACAN ACTN1 ACTN4 ACTR2 ACTR3 ADAMTS13 ADD2 ADGRF5 ADIPOQ AFM AGT AHCY AHNAK AHSG AK1 ALAD ALCAM ALDOA ALDOB ALDOC AMBP ANG ANGPTL3 ANK1 ANPEP ANXA1 ANXA2 ANXA5 AOC3 APCS APMAP APOA1 APOA2 APOA4 APOB APOC1 APOC2 APOC3 APOC4 APOD APOE APOF APOH APOL1 APOM APP APRT ARG1 ARHGDIA ARHGDIB ARPC1B ARPC2 ARPC3 ARPC5 ASS1 ATIC ATP2A3 ATP5F1A ATP5F1B ATRN AXL AZGP1 B2M B4GAT1 BANF1 BASP1 BCAP31 BCHE BIN2 BLVRA BLVRB BPGM BSG BST1 BTD C1QA C1QB C1QC C1R C1RL C1S C1orf56 C2 C3 C4A C4B C4BPA C4BPB C5 C6 C7 C8A C8B C8G C9 CA1 CA2 CACNA2D1 CACYBP CADM1 CALD1 CALM1 CALML5 CALR CAMP CANX CAP1 CAPZA1 CAPZB CAT CAVIN2 CCL5 CCT2 CCT3 CCT4 CCT5 CCT6A CCT7 CCT8 CD109 CD14 CD163 CD36 CD44 CD5L CD84 CD93 CDC37 CDH1 CDH13 CDH5 CDH6 CDSN CETP CFB CFD CFH CFHR1 CFHR2 CFHR3 CFHR4 CFHR5 CFI CFL1 CFP CHL1 CILP2 CKB CLEC3B CLIC1 CLSTN1 CLTC CLU CNDP1 CNN2 CNTN1 COL11A2 COL18A1 COL1A1 COL1A2 COL6A1 COL6A3 COLEC10 COLEC11 COMP CORO1A CORO1B CORO1C COTL1 CP CPB2 CPN1 CPN2 CPQ CPS1 CR2 CRISP3 CRP CRTAC1 CS CSF1R CSRP1 CST3 CST6 CTBS CTSB CTSD CTSS CTTN CYCS DBH DBN1 DBNL DCD DEFA1 DHX9 DLD DMTN DNM1L DPEP2 DPP4 DSC1 DSG1 DSG2 DSP DUSP3 ECM1 EEF1A1 EEF1B2 EEF1D EEF1G EEF2 EFEMP1 EHD3 EIF4A1 ENDOD1 ENO1 ENPP2 EPB41 EPB42 ERAP1 ERP29 F10 F11 F11R F12 F13A1 F13B F2 F5 F7 F9 FABP5 FAH FASN FBLN1 FBLN5 FBN1 FCER1G FCGBP FCN2 FCN3 FERMT3 FETUB FGA FGB FGFR1 FGG FGL1 FH FHL1 FKBP1A FLNA FN1 FSTL1 FUCA2 FYB1 G6PD GANAB GAPDH GC GDI2 GGH GLIPR2 GOT1 GOT2 GP1BA GP1BB GP5 GP9 GPI GPLD1 GPX1 GPX3 GRN GSN GSR GSTO1 GSTP1 H1-4 H1-5 H2BC12 H4C1 H6PD HABP2 HBA1 HBB HBD HBE1 HBZ HEG1 HGFAC HINT1 HK1 HNRNPA0 HNRNPA1 HNRNPA2B1 HNRNPA3 HNRNPC HNRNPD HNRNPDL HNRNPK HNRNPL HNRNPM HNRNPR HNRNPU HP HPR HPRT1 HPSE HPX HRG HSD17B10 HSP90AA1 HSP90AB1 HSP90B1 HSPA1A HSPA4 HSPA5 HSPA8 HSPA9 HSPB1 HSPD1 HSPE1 HSPG2 HYOU1 ICAM1 ICAM2 ICOSLG IDH2 IGF1 IGF2 IGF2R IGFALS IGFBP1 IGFBP2 IGFBP3 IGFBP4 IGFBP5 IGFBP6 IGFBP7 IL1RAP ILK IMPDH2 ISLR ITGA2 ITGA2B ITGA6 ITGB1 ITGB3 ITIH1 ITIH2 ITIH3 ITIH4 JCHAIN JUP KHDRBS1 KIT KLKB1 KNG1 KPNB1 KPRP KRT18 KRT78 LAMB1 LAMP1 LAMP2 LASP1 LBP LCAT LCP1 LDHA LDHB LGALS1 LGALS3BP LGALSL LILRA3 LIMS1 LMAN2 LMNA LPA LRG1 LRP1 LRRC59 LSAMP LTBP1 LTF LUM LYVE1 LYZ MAN1A1 MAPRE1 MARCO MASP1 MASP2 MBL2 MCAM MCM3 MDH1 MDH2 MIF MINPP1 MMP2 MMRN1 MMRN2 MPO MPP1 MSN MST1 MYH9 MYL12B MYL6 NAP1L1 NAP1L4 NCAM1 NEO1 NHERF1 NID1 NME1 NONO NOTCH2 NPC2 NPM1 NRCAM NRP1 NUCLEOLIN NUDC OAF OGN OIT3 OLA1 OLFM1 OMD ORM1 ORM2 P4HB PAICS PARK7 PARVB PCBP1 PCMT1 PCOLCE PCSK9 PCYOX1 PDIA3 PDIA4 PDIA6 PDLIM1 PEAR1 PEBP1 PECAM1 PEPD PF4 PFN1 PGAM1 PGD PGK1 PGLYRP2 PGM1 PHB1 PHB2 PHGDH PI16 PKM PKP1 PLA2G7 PLEC PLEK PLG PLTP PLXDC2 PNP PON1 PON3 POSTN PPBP PPIA PPIB PRAP1 PRDX1 PRDX2 PRDX3 PRDX5 PRDX6 PRG4 PRKDC PROC PROCR PROS1 PROZ PSMA3 PSMA4 PSMA5 PSMA6 PSMB1 PSMB4 PSMB6 PTBP1 PTGDS PTMA PTPRG PTPRJ PVR PZP QSOX1 RAB10 RAB11A RAB27B RAB7A RACK1 RAN RANBP1 RARRES2 RBP4 RDH11 RNASE1 RNASE4 RNH1 RPL11 RPL13 RPL18 RPL22 RPL23 RPL3 RPL30 RPLP2 RPN1 RPN2 RPS13 RPS16 RPS18 RPS2 RPS28 RPS3 RPS3A RPS4X RPS8 RPS9 RPSA RSU1 S100A4 S100A6 S100A7 S100A8 S100A9 SAA1 SAA4 SELENBP1 SELENOP SELL SELP SEPTIN2 SERBP1 SERPINA1 SERPINA10 SERPINA11 SERPINA3 SERPINA4 SERPINA5 SERPINA6 SERPINA7 SERPINB1 SERPINB6 SERPINC1 SERPIND1 SERPINF1 SERPINF2 SERPING1 SERPINH1 SFPQ SH3BGRL SHBG SHMT2 SLC25A5 SLC2A1 SLC3A2 SLC4A1 SLPI SNAP23 SND1 SNRPD2 SOD1 SOD2 SOD3 SPARC SPARCL1 SPP1 SPP2 SPTA1 SPTB SRC SRGN SSC5D STIP1 STMN1 STOM STXBP2 SYNCRIP TAGLN2 TALDO1 TBXAS1 TCP1 TF TFRC TGFB1 TGFBI TGOLN2 THBS1 THBS4 TIMP1 TIMP2 TKT TLN1 TMSB4X TNC TNXB TPI1 TPM3 TPM4 TTR TUBA4A TUBA8 TUBB TUBB1 TUFM TXNL1 TYMP UBA1 UBB UBE2N USP14 VASN VASP VCAM1 VCL VCP VDAC1 VDAC2 VDAC3 VIM VNN1 VTN VWF WARS1 WDR1 XRCC5 XRCC6 YWHAB YWHAE YWHAG YWHAH YWHAQ YWHAZ ZYX
